Gene lists read by software from the paper's tables and supplementary files (Rummagene). Names were converted to human gene symbols, whatever the organism studied; row order is not kept.

Genes (26): BLM, CDC25C, CDK1, CDK4, CDKN1A, CHEK2, E2F1, FANCD2, GADD45A, GADD45G, H2AX, HDAC11, HDAC2, KRAS, MRE11, MSH6, PIK3C2G, PIK3R3, RFC1, RFC2, RFC4, RFC5, RPA1, RRAS, TP53, TUBG1
Column: 12861_2015_58_MOESM5_ESM.xlsx-Ingenuity_Canonical_Pathways-Hereditary_Breast_Cancer_Signaling_27_123

Genes (12): CDC45, CDC6, CDC7, CDK4, CDT1, CHEK2, DBF4, MCM2, MCM4, MCM6, MCM7, RPA1
Column: 12861_2015_58_MOESM5_ESM.xlsx-Ingenuity_Canonical_Pathways-Cell_Cycle_Control_of_Chromosomal_Replication_13_30

Genes (16): BLM, CDKN1A, CHEK2, E2F1, FANCD2, GADD45A, MRE11, MSH6, PLK1, RBL1, RFC1, RFC2, RFC4, RFC5, RPA1, TP53
Column: 12861_2015_58_MOESM5_ESM.xlsx-Ingenuity_Canonical_Pathways-Role_of_BRCA1_in_DNA_Damage_Response_16_63

Genes (14): CDC25C, CDK1, CDKN1A, CHEK2, CLSPN, E2F1, MRE11, PLK1, RFC1, RFC2, RFC4, RFC5, RPA1, TP53
Column: 12861_2015_58_MOESM5_ESM.xlsx-Ingenuity_Canonical_Pathways-Role_of_CHK_Proteins_in_Cell_Cycle_Checkpoint_Control_14_57

Genes (8): FEN1, MSH6, POLD1, RFC1, RFC2, RFC4, RFC5, RPA1
Column: 12861_2015_58_MOESM5_ESM.xlsx-Ingenuity_Canonical_Pathways-Mismatch_Repair_in_Eukaryotes_8_20

Genes (14): BLM, CDC25C, CDK1, CDKN1A, CHEK2, FANCD2, GADD45A, GADD45B, GADD45G, H2AX, JUN, MRE11, NFKBIA, TP53
Column: 12861_2015_58_MOESM5_ESM.xlsx-Ingenuity_Canonical_Pathways-ATM_Signaling

Genes (7): CDK1, CDK4, CDKN1A, GADD45A, GADD45B, GADD45G, TP53
Column: 12861_2015_58_MOESM5_ESM.xlsx-Ingenuity_Canonical_Pathways-GADD45_Signaling

Genes (10): CDC25C, CDK1, CDKN1A, CHEK2, GADD45A, PLK1, SKP2, TOP2A, TP53, YWHAG
Column: 12861_2015_58_MOESM5_ESM.xlsx-Ingenuity_Canonical_Pathways-Cell_Cycle_G2_M_DNA_Damage_Checkpoint_Regulation

Genes (7): CDK1, CDK4, CDKN1A, E2F1, RBL1, SKP2, TFDP1
Column: 12861_2015_58_MOESM5_ESM.xlsx-Ingenuity_Canonical_Pathways-Estrogen-mediated_S-phase_Entry

Genes (16): CDK4, DVL1, E2F1, EDN1, FZD10, KRAS, MMP2, MSH6, PIK3C2G, PIK3R3, RRAS, SMO, TFDP1, TP53, WNT5A, WNT7B
Column: 12861_2015_58_MOESM5_ESM.xlsx-Ingenuity_Canonical_Pathways-Ovarian_Cancer_Signaling

Genes (29): ADCY2, ARHGEF12, AURKA, CDC25C, CDK4, CDKN1A, CHEK2, DVL1, E2F1, FANCD2, FOS, FZD10, GNA14, HAT1, JUN, KRAS, NAIP, NFKBIA, PIK3C2G, PIK3R3, RASGRF1, RBL1, RHOV, RRAS, SMO, TFDP1, TGFBR2, TP53, WNT5A
Column: 12861_2015_58_MOESM5_ESM.xlsx-Ingenuity_Canonical_Pathways-Molecular_Mechanisms_of_Cancer

Genes (13): CDK4, CDKN1A, CHEK2, E2F1, GADD45A, GADD45B, GADD45G, JUN, PIK3C2G, PIK3R3, SERPINE2, TP53, TP53INP1
Column: 12861_2015_58_MOESM5_ESM.xlsx-Ingenuity_Canonical_Pathways-p53_Signaling

Paper: PMC4314744
